Source: Rummagene, which extracts columns of genes from supplementary tables. Genes are given as human symbols even where the study used another organism, and not in the table's order.

Genes (8): ATP5PF, F10, F2, F3, F5, F7, F8, F9
Column: biomimetics-09-00291.nxml-Table_4-Unnamed_0; biomimetics-09-00291.nxml-Table_7-Unnamed_0

Paper: PMC11117942
